Paper: PMC6379594
Gene lists read by software from the paper's tables and supplementary files (Rummagene). Names were converted to human gene symbols, whatever the organism studied; row order is not kept.

Column: BRB3-9-e01140-s001.docx-0-Gene
Caption: rs28632197; OPRM1 rs1799971; BDNF rs6265; OXTR rs2254298. Details are summarized in Supporting Information Table **S1**  Click here for additional data file
Genes (14): AVPR1B BDNF COMT HTR1A HTR2A HTR2C HTR3B MAOA MAOB OPRM1 OXTR SLC18A1 SLC18A2 TPH1
